Gene lists read by software from the paper's tables and supplementary files (Rummagene). Names were converted to human gene symbols, whatever the organism studied; row order is not kept.

Genes (501): RHOBTB1, ZNF844, LGR6, PXK, TYROBP, COL11A2, KCNQ1, CD3G, PRKCE, GTF2A2, LHX9, DPYSL4, MNMIP1, SFRP1, ADAMTS2, MTMR14, CRX, ZNF274, ROR2, SLC2A10, SCHIP1, ACRBP, NELFA, SPATS2, VAV2, ZNF343, MAN2C1, COX6C, GASK1A, ZNF783, CDH23, TRIO, KCNAB1, FREM2, ELAC1, HECA, GDF2, NADK, TBX2, PTDSS1, CDHR5, PDE9A, BDNF, CRLF1, PTPN5, ADCYAP1, SLC44A4, CCDC93, BMERB1, SEC61A1, LIPC, JAZF1, SEMA4A, PARD3, TRPV4, EDN1, PFKL, NT5E, GPR78, PTHLH, GUCY2D, HYCC1, LDLRAD4, RSU1, SPAG17, RUNX2, HAPLN2, ISLR, HAS3, PLOD2, SLC26A6, DNAH9, CMTM2, TBX10, PROKR2, ELL, IGFBP5, PDSS2, COPZ2, SOX13, BCL2A1, NCKAP5, SPNS3, FAM193B, SYT17, FOXK2, SKI, SYPL2, TERT, AADAC, USP10, SYNDIG1, CANT1, PMEPA1, TBC1D5, RBM47, POU2F3, MIER2, LOXHD1, FNIP2, RNASE1, MAP3K5, NOS3, FMN1, TATDN1, TTLL12, ITIH4, COL6A6, WNT4, ESYT3, L3MBTL4, SLC38A2, FARP1, DIP2C, CHST15, BNIP3, VWA1, GABBR2, RPS6KA4, CNPY1, ZNF577, MFAP2, PACSIN1, GLDN, KCTD1, CEACAM4, CPNE8, CELSR1, BTBD19, RAI1, TTC39C, ELFN2, CHRNA6, REXO1, DOK5, FAM222A, TSPAN9, ICA1L, OSMR, CYFIP2, ARID3A, PFKFB3, BCL11B, RFTN2, SH3PXD2B, GALNS, IL6R, DNMT3A, SLC6A13, PRSS54, PPP3CB, AGO2, CD81, WDR72, OPCML, ADRA2B, ALOX12, SOX17, ADPRHL1, SETD4, PAPSS1, SLC15A1, NODAL, FBXL18, TAGLN, KCNT1, CLDN15, AFAP1L2, COCH, PRKG1, HLA-F, CTSG, SCN10A, TCF4, GPC6, ATP8B3, TTC24, XKR7, NDUFB4, DSC3, TACR2, OPRK1, WAPL, SLIT3, MRTFB, ZNF362, ADCY2, DPP6, SPOPL, COL17A1, PURA, LTF, EPAS1, TMEM132D, PAX6, SLC16A9, SNN, MAS1L, KATNAL1, HOMER1, N4BP2L1, REPS1, PDIA5, NFATC1, CTH, KDM4B, IL1RN, HSP90AB1, RBPMS, CDH10, RRM2, ST14, CDK18, TMEM100, RIPK4, PITPNM3, ALCAM, DAAM2, CHL1, SMOC1, BANP, DNAH11, SLCO5A1, TRNT1, GGTA1, TMC2, CALHM2, RASA3, SPARC, AUTS2, QSOX2, NLRP7, PPM1L, PITX1, CDC42EP4, TRPV3, GTF2H4, KPNA6, RALGDS, CLIP2, POU4F1, VSX2, GDAP2, DDAH2, COL4A1, MALRD1, CPNE9, BIK, SLC26A5, TBC1D16, C3orf22, FNBP4, ALK, FBXO15, EDC3, SORBS3, PACS2, HDGF, IGSF11, ZBTB17, KIF6, B3GNT8, ST6GAL1, HLA-E, AFF1, DLGAP2, ADAMTS15, ANTXR1, MAD2L1BP, ALKBH5, RASGEF1C, TCEA2, OSBPL3, DPYSL5, RGS7, PNPLA7, PIK3CD, NDUFV2, SBK2, TMT1A, SLC2A13, VAPA, GML, PHLDA2, MSI2, ESRRG, LRP8, THRB, HTR2A, USE1, FGFR1OP2, RGS12, EVX1, ADAMTS17, SYK, SIT1, PTPRO, WFIKKN2, RHOH, MAP7, CDK5, FSIP1, CDPF1, SCN4B, ANKRD40CL, ZNF217, GOSR2, CLEC7A, ZNF878, FAT3, CFAP36, FABP6, WNT2B, ANO4, ADARB2, BCAT1, CTNNA2, POLA2, KCNK2, PLEKHG2, KCNH7, SECTM1, ITGBL1, SIRPB2, IL32, UBE2L3, GNG8, CLEC12A, DLGAP1, CD300LB, BEND7, SEMA5B, PTPRJ, SIDT1, MDM4, CACNA2D1, MLPH, PXDN, EXT1, TAFA5, PTPRM, CELF6, GTF3C6, TCN1, NPC1L1, ESR1, STAT4, MAML3, SLMAP, RAPGEF1, SIM1, DCT, PPP2R5C, TBKBP1, THBD, LGALS1, CPLX1, SCAPER, ST6GALNAC4, SCIMP, CLPSL1, KIF13A, GRB7, ASAP1, ZBTB46, NKD1, FAM131C, ATP2B2, CNOT12, PTPRN2, TUBB, FOXP2, ADK, WNT9A, HOXD8, PPM1H, CD300LG, VPS51, SH3RF1, SOX6, STRADA, DLG2, SPP1, FABP3, ERC2, NELFB, SYT2, PRM3, DDC, FAM181B, GAP43, AGAP1, FCN3, RORA, PIGN, ATP10D, RASSF2, MED15, RERE, EYA4, ANKH, BNC1, CUL4A, FSTL5, GKN2, PALLD, PLCH1, MAML2, POU3F3, B4GALNT4, ATP5MJ, POMT2, PHC3, IWS1, GOSR1, CREB5, NEBL, ROR1, NOTCH4, EVC2, NTN4, ZNF366, UGT3A1, WDR1, IL17RD, LDLR, ACOX3, COL6A3, SBNO2, TULP1, HDAC4, LYSMD2, PLCG2, PXMP2, CTNNBIP1, ZDHHC18, MYL9, CELF4, PPP2CB, MASP1, SIPA1L3, GPRC5A, MYL6B, KRT80, PNOC, STK32C, SLC10A4, C2, MAP1A, DOCK1, ZBTB22, OR10T2, THSD4, TRARG1, NCOR2, SEL1L2, SLC60A2, STRA6, GPX4, SPTBN5, RAD51B, OR12D2, GNAS, TENM2, DYSF, ARHGAP20, TNFSF9, HIC1, ENPP7, PIGG, AMHR2, SHB, GRID2, B3GNT9, ROBO3, GAK, PIP4K2A, PPFIBP2, RABIF, MATCAP2, ARK2N, RASD2, PLCH2, TRPC6, CNTNAP5, KALRN, GNAQ, SEPTIN9, ABI3BP, FLNC, ADCY5, DLG5, CFAP251, TMEM26, ADGRG3, RAB13, SLC7A8, CUX2, CCDC141, SLC7A10, RP1
Column: 40364_2025_887_MOESM6_ESM.xlsx-Sheet_1-Unnamed_26

Paper: PMC12829285
